Paper: PMC12020325
Gene lists read by software from the paper's tables and supplementary files (Rummagene). Names were converted to human gene symbols, whatever the organism studied; row order is not kept.

Column: 12967_2025_6479_MOESM1_ESM.pdf-8-Unnamed_2; 12967_2025_6479_MOESM2_ESM.xlsx-Sheet12-Unnamed_2
Genes (27): ZMYM2, POLI, ZNF562, REPS1, CNOT6, COPS2, MIGA1, AKT3, NAPEPLD, PUM2, CASP8AP2, RNF10, TSN, POLR2A, CARF, AGGF1, PTPRH, DPP8, PDS5A, MED13, TRAF3, HIF1A, ACAP2, FBXL4, PPA2, VPS50, SMARCA2

Column: 12967_2025_6479_MOESM2_ESM.xlsx-Sheet4-Unnamed_2; 12967_2025_6479_MOESM2_ESM.xlsx-Sheet4-Unnamed_3
Genes (192): UBE2D2, ZWILCH, NSD1, STRN3, KMT2E, RAVER2, ZMYM2, DMD, HUWE1, PICALM, PEX1, SLC25A16, SPAG9, EPCAM, ZDHHC4, PPA2, PLS1, HP1BP3, TULP4, ITGA1, LIN54, MAPKAPK5, FAM135A, AARS1, STAT3, TANGO6, FGD4, GCLM, STK39, RNF216, PUM2, PLOD2, DHRS3, STRN, KHDC4, GPBP1L1, B4GALT5, RUFY2, MBOAT2, ARHGEF12, SMURF2, NEK1, FNIP1, VPS13B, BBS9, MKLN1, BIRC6, TRAF3, PHC3, CRIM1, EIF3H, ZNF451, ZMYND8, TOP6BL, APBB2, MED13, UTRN, CHD2, BMP2K, VWA8, TRPC1, ERMARD, DOCK7, ZNF562, RPS6KA5, TEX9, SDCCAG8, CARF, CBLB, NLK, SMAD2, KLHL24, ARFGEF2, RERE, XPO5, FOCAD, GFPT1, STXBP5, BARD1, CASP8AP2, HIF1A, TTBK2, UIMC1, VPS13C, DMBT1, NECTIN3, GLIS3, PCNX1, TASP1, ANKRD13C, UGGT2, LMBR1, TTLL5, CCDC18, PIBF1, FOXJ3, NCKAP1, MACC1, BZW2, CD2AP, METAP2, EEF1AKMT1, DCUN1D4, POLI, AGAP1, B3GALNT2, PHLPP2, ZEB1, SMARCC1, TMEM181, OGA, SPAST, ATXN10, CEP128, LRBA, CCT4, MYO6, SWT1, RABGAP1, XPO1, ZZEF1, REPS1, CEACAM5, DDX21, CCSER2, FGGY, THSD1, CEP70, EEA1, NBAS, MYO1D, DPP8, CCDC90B, BICRAL, CLK1, LARP4, ACSS1, EXOC2, VPS50, DDI2, PDS5A, ZNF638, KLHL8, USP25, NCOR1, CTBP2, ZNF148, VPS35L, RIF1, C2CD3, MAP3K5, TXNRD1, CAMSAP1, SEC31A, EVI5, KPNB1, WDR59, HERC4, MIGA1, BAZ1B, CDK13, NCOA1, HSPG2, SLC12A2, AGGF1, NIPBL, HEATR5A, PPFIA1, TDRD3, PAPOLA, PTPRH, PDCD4, DNAH14, HSPA9, SMARCA2, PRR5-ARHGAP8, AKAP13, RANBP17, SNX14, IQGAP1, AGFG1, PTBP3, RC3H2, CSE1L, SNX25, PTK2, DLG1, NEK7, ZNF483, TRIO, PPIL4, PPP6R3

Column: 12967_2025_6479_MOESM2_ESM.xlsx-Sheet5-Unnamed_2
Genes (219): DRC8, MARCHF7, CEP85L, NAA25, HMGCS1, MVP, TSN, SENP6, SMC1A, RNF10, G3BP2, ABCC1, NOP14, PDS5A, TOGARAM1, MED13, RNF19A, PARG, HDLBP, RYK, ATG7, IQGAP2, DMD, DDI2, IPO7, ABHD18, TC2N, DAP3, TBC1D12, PAN3, PRDM5, PTK2, REPS1, PDHX, FASTKD1, IDE, LRP5, PRRC2C, SDAD1, GLCCI1, SIPA1L2, INTS2, EFCAB13, BRWD1, PCCA, SERGEF, TRAPPC11, USP14, STAU1, ABI1, CHEK2, ARHGAP15, ELP3, DDX21, CPAP, IFNGR2, NAPEPLD, STAG1, PARP4, ATXN1, FLI1, ZBTB11, SMC4, PIK3R3, PCNX2, EVI5, MKLN1, AMBRA1, XPO6, GMPS, EP300, PHACTR2, RBL1, POLR2A, DMBT1, CTDSPL2, TEX10, PIP5K1C, FNDC3B, PEX1, CCDC47, COPS2, CAMSAP2, B3GALNT2, ARID2, GPBP1L1, MYO9A, PTBP3, YAP1, FBXL4, COG5, SLC12A2, SCAF8, INSR, ETFA, VCAN, CHPT1, C2orf42, ADAM17, ME1, BRAF, CASP8AP2, SENP2, EPB41L2, GAB1, TMEM41B, RIF1, DENND1B, PPARG, RERE, NCOR1, FTO, RAB3GAP1, CFTR, CCDC18, LPAR1, SEL1L3, AKT3, GDI2, KPNB1, CCNI, FGFR2, DICER1, MIS18BP1, ATXN2, PUM2, RBBP8, PLEKHA5, HUWE1, EXOC2, IFT74, BACE2, UBXN4, SETD2, RARS1, USP34, TRAF3, CSDE1, UTRN, BARD1, TASP1, ADGRA3, SPECC1L, MAP3K1, COG7, TSPAN15, TENT2, G3BP1, PLEKHH2, NBAS, ZMYM2, RFWD3, RAB11FIP1, TPST1, LIFR, ADGRL3, EED, WDR37, LRBA, PLS1, RBM26, PATJ, PHLDB2, STK24, CEP350, PARD3B, DIAPH2, KIF16B, SPAG1, CCT4, FOXN2, SETDB2, SLC15A4, UBAP2, MTM1, CCT3, FLVCR1, RSBN1L, DYNC1LI1, SIN3A, PPP3CB, ACAP2, CCSER2, TADA2A, PALS2, CNOT6, SOS2, BIRC6, STRBP, MTMR3, KDM7A, FAF1, MIER1, MAP3K5, MID1, EXOC6, AFDN, DNAH14, ELF1, CSPP1, EPCAM, PARP11, HEATR5A, HDAC4, CHD8, TMCC1, TTBK2, DNAJC16, TUT4, WDPCP, SPAST, ZC3H13, PRELID2, SIRT5, WSB1, XPO1, ATM, RFC1, ZNF608

Column: 12967_2025_6479_MOESM2_ESM.xlsx-Sheet5-Unnamed_3
Genes (218): DRC8, GDI2, PHLDB2, MAP3K5, LRP5, HDAC4, TEX10, IPO7, CAMSAP2, WDR37, EED, ELF1, BRWD1, LPAR1, UBXN4, PARD3B, ATXN1, CCDC47, ATXN2, PPARG, NCOR1, EXOC6, BACE2, SEL1L3, CEP85L, TSN, DYNC1LI1, EXOC2, SENP6, ZC3H13, SOS2, USP34, SLC12A2, PAN3, PLS1, NOP14, SMC4, FLVCR1, SETDB2, CSPP1, RFC1, FOXN2, CFTR, FASTKD1, TRAF3, TSPAN15, IFNGR2, TENT2, HDLBP, ATG7, FNDC3B, CSDE1, ADAM17, DNAJC16, PUM2, XPO6, PRDM5, MTM1, MVP, CASP8AP2, TTBK2, TMEM41B, DMD, HEATR5A, PTBP3, PDHX, RBBP8, COPS2, MIS18BP1, UTRN, DICER1, PRELID2, STK24, ARHGAP15, FLI1, SDAD1, IFT74, KPNB1, NAA25, AMBRA1, STAU1, BARD1, DENND1B, GAB1, SENP2, CCT4, ATM, PARP11, TMCC1, G3BP1, RFWD3, GLCCI1, PCCA, SIN3A, SETD2, ZNF608, ELP3, ABHD18, ACAP2, RARS1, USP14, NAPEPLD, DDX21, CNOT6, RNF10, ME1, STRBP, LRBA, PLEKHH2, COG5, IQGAP2, EFCAB13, EP300, PIP5K1C, MID1, CHEK2, CHD8, PRRC2C, SERGEF, MIER1, SPAG1, KIF16B, MTMR3, MARCHF7, HMGCS1, PDS5A, WSB1, RAB3GAP1, PCNX2, GPBP1L1, TRAPPC11, G3BP2, SPAST, CCDC18, COG7, RNF19A, SMC1A, ZMYM2, RIF1, MED13, INTS2, PARP4, ABI1, MKLN1, RAB11FIP1, FBXL4, MAP3K1, EPCAM, DAP3, PATJ, EVI5, PHACTR2, KDM7A, ZBTB11, PIK3R3, ABCC1, C2orf42, B3GALNT2, PPP3CB, VCAN, BIRC6, ARID2, PTK2, RERE, ADGRA3, TASP1, SCAF8, TADA2A, POLR2A, CCT3, STAG1, HUWE1, AKT3, PEX1, CPAP, CTDSPL2, LIFR, SPECC1L, PLEKHA5, CEP350, FAF1, ADGRL3, SIRT5, RBL1, DNAH14, ETFA, SLC15A4, IDE, SIPA1L2, FTO, CCNI, FGFR2, DIAPH2, RBM26, GMPS, TC2N, CHPT1, TOGARAM1, EPB41L2, YAP1, RSBN1L, WDPCP, RYK, UBAP2, BRAF, REPS1, DDI2, TUT4, INSR, MYO9A, CCSER2, AFDN, PARG, XPO1, NBAS, TBC1D12, TPST1, DMBT1

Column: 12967_2025_6479_MOESM2_ESM.xlsx-Sheet6-Unnamed_1; 12967_2025_6479_MOESM2_ESM.xlsx-Sheet6-Unnamed_2
Genes (54): SRSF7, HNRNPH2, FUS, PTBP1, HNRNPA2B1, ELAVL1, SYNCRIP, RBMX, PCBP1, RBM4, CELF1, SRSF10, HNRNPA0, KHSRP, HNRNPDL, DAZAP1, SF1, HNRNPLL, SRSF9, HNRNPM, RBFOX1, SF3B1, QKI, SRSF1, KHDRBS3, SRSF5, ELAVL3, HNRNPK, TRA2A, HNRNPC, PCBP2, TIAL1, KHDRBS1, TRA2B, ESRP2, FMR1, HNRNPA1, TIA1, SRSF3, ELAVL2, SRRM1, ELAVL4, HNRNPH3, KHDRBS2, HNRNPD, HNRNPU, MBNL1, NOVA1, SRSF2, HNRNPL, SRSF6, HNRNPF, HNRNPA3, TARDBP

Column: 12967_2025_6479_MOESM2_ESM.xlsx-Sheet7-Unnamed_3
Genes (17): SRSF5, FUS, QKI, KHSRP, ELAVL4, ELAVL1, PCBP1, PTBP1, SRSF6, PCBP2, TRA2A, KHDRBS2, TIAL1, HNRNPK, NOVA1, HNRNPF, MBNL1

Column: 12967_2025_6479_MOESM2_ESM.xlsx-Sheet9-Unnamed_2
Genes (96): VCAN, RAB3GAP1, ARHGEF12, NOP14, MIGA1, RABGAP1, DDX21, DNAJC16, EXOC6, STAG1, SLC12A2, FLVCR1, KIF16B, BARD1, APBB2, B3GALNT2, THSD1, CCDC18, CHD2, VPS13B, SPAST, AKAP13, PDHX, MED13, ZC3H13, STK39, CCSER2, SEC31A, CTDSPL2, PICALM, CCNI, GMPS, PIK3R3, IFNGR2, BIRC6, SMARCC1, SPECC1L, RBBP8, INTS2, CEP85L, BAZ1B, CEP350, NAA25, GPBP1L1, TTBK2, SMC4, SENP6, WSB1, NECTIN3, BZW2, LRBA, DHRS3, RAB11FIP1, NIPBL, FGFR2, ZBTB11, ZWILCH, GLIS3, PDCD4, LMBR1, AFDN, DCUN1D4, LRP5, DIAPH2, RERE, TEX10, OGA, TSPAN15, UBE2D2, TPST1, EEA1, USP34, RBL1, MARCHF7, PARG, PIBF1, NAPEPLD, STRBP, PARD3B, SEL1L3, EPB41L2, C2CD3, DDI2, MYO6, ETFA, PAN3, UTRN, PPP3CB, RFWD3, HEATR5A, KPNB1, GLCCI1, ZMYND8, RFC1, PDS5A, CPAP

Column: 12967_2025_6479_MOESM2_ESM.xlsx-Sheet9-Unnamed_3
Genes (95): CEP350, RAB11FIP1, SLC12A2, DCUN1D4, SPECC1L, LRP5, SEC31A, TPST1, SMC4, DDI2, CTDSPL2, TEX10, PPP3CB, CHD2, TSPAN15, BAZ1B, SEL1L3, GLCCI1, DNAJC16, CCSER2, CCNI, SENP6, OGA, NAPEPLD, VCAN, RABGAP1, GLIS3, RBBP8, CEP85L, PARD3B, LRBA, THSD1, LMBR1, USP34, APBB2, EPB41L2, RAB3GAP1, ETFA, STAG1, NECTIN3, VPS13B, ZC3H13, GPBP1L1, PIBF1, B3GALNT2, EXOC6, MED13, BIRC6, INTS2, PICALM, ZBTB11, AFDN, PDHX, CCDC18, CPAP, HEATR5A, BZW2, PIK3R3, TTBK2, RFWD3, FGFR2, PAN3, KPNB1, BARD1, UTRN, AKAP13, STRBP, IFNGR2, MIGA1, NOP14, PDCD4, UBE2D2, WSB1, C2CD3, GMPS, FLVCR1, STK39, RERE, DHRS3, ZMYND8, NAA25, MYO6, KIF16B, EEA1, ARHGEF12, SPAST, RFC1, ZWILCH, DIAPH2, PDS5A, NIPBL, RBL1, SMARCC1, DDX21, PARG

Column: 12967_2025_6479_MOESM2_ESM.xlsx-Sheet10-Unnamed_2; 12967_2025_6479_MOESM2_ESM.xlsx-Sheet10-Unnamed_3
Genes (32): EPB41L2, CCNI, SMC4, GFPT1, TMCC1, IPO7, CCSER2, DNAH14, RYK, DAP3, TPST1, DIAPH2, DMD, DDI2, RBM26, SENP6, SPECC1L, USP25, PPA2, CFTR, THSD1, CEP70, CTDSPL2, RERE, CPAP, FGFR2, BARD1, NECTIN3, UBXN4, PUM2, MED13, MYO6
